Paper: PMC11840078
Source: Rummagene, which extracts columns of genes from supplementary tables. Genes are given as human symbols even where the study used another organism, and not in the table's order.

Column: 41597_2025_Article_4600.nxml-Table_4-Scene_ID
Genes (11): ATP5PF, F10, F11, F12, F2, F3, F5, F7, F8, F9, SLC25A5
